Paper: PMC7257163
Gene lists read by software from the paper's tables and supplementary files (Rummagene). Names were converted to human gene symbols, whatever the organism studied; row order is not kept.

Column: 12859_2020_3510_MOESM1_ESM.docx-0-TF
Caption: shown in Fig. 2 (I). As demonstrated by its high average node connectivity [42] (\documentclass[**1**)  Additional file 1
Genes (39): ATF3, BCLAF1, BRF1, BRF2, CCNT2, CEBPB, CHD2, CTCF, E2F4, E2F6, EP300, FOS, GATA1, GATA2, GTF2B, GTF2F1, HMGN3, JUN, JUND, MAFK, MAX, MXI1, MYC, NFE2, NFYA, NFYB, NRF1, POLR2A, RAD21, SETDB1, SIRT6, SMC3, TAL1, TBP, TRIM28, USF2, XRCC4, YY1, ZNF274
